Paper: PMC12746098
Source: Rummagene, which extracts columns of genes from supplementary tables. Genes are given as human symbols even where the study used another organism, and not in the table's order.

Column: gkaf1404_supplemental_file.pdf-12-Unnamed_0
Genes (5): BCL11A NR2F2 THRB CTCFL CTCF
